Gene lists read by software from the paper's tables and supplementary files (Rummagene). Names were converted to human gene symbols, whatever the organism studied; row order is not kept.

Genes (18): ANAPC2, ANKRD63, ASB3, ATOSA, CCDC17, CHCT1, CMYA5, CPT1B, FLI1, KLF16, MNMIP1, NDE1, NEIL1, PRDM8, RUNX1, STPG4, TMEM131, VSIG2
Column: 41467_2021_Article_21064.nxml--Gene
Caption: We identified 1052 DMRs associated with DS across the genome (Fig. **3**)  Top differentially methylated regions (DMRs) associated with Down syndromeRUNX1FLI1CPT1BKIAA0087 (lncRNA)SH3D21TMEM131Intergenic (HES1 enhancer)KLF16VSIG2CCDC17STPG4ANKRD63FAM214AMIR1224NDE1ASB3ANAPC2C17orf64CMYA5NEIL1PRDM8

Genes (7): ARMH1, EFNB2, KIF26A, SPTBN2, TELO2, TSPAN32, WNT11
Column: 41467_2021_21064_MOESM10_ESM.xlsx-EWAS_CpGs_GATA1mutations-Unnamed_23
Caption: of GATA1 mutations (presence/absence) in DS newborns revealed 13 epigenome-wide significant CpGs (Supplementary Data **6**)  Supplementary Data 6

Genes (53): AGPAT4, ARMH1, ASB3, CABP4, COASY, COMT, CRYGN, CTTN, DLGAP2, DNM2, EFNB2, EMILIN1, EXOC1L, H2AC16, HORMAD2, HRH1, KBTBD12, KIF26A, KLF6, LCAT, LHX1, LMF1, LTBP4, MAFG, MAST4, MEDAG, MEX3A, NFIX, OAZ2, PGAM5, PLEKHA4, PNMA1, RPS15, SLC17A3, SPDYC, SPON2, SPTBN2, STK24, SYMPK, TANC2, TELO2, TFF2, TFR2, TMEM88, TNK2, TSPAN32, TSPAN4, TST, UBE2T, UNCX, WNT11, ZAR1, ZMIZ1
Column: 41467_2021_21064_MOESM10_ESM.xlsx-DMRs_GATA1mutations-Unnamed_4
Caption: of GATA1 mutations (presence/absence) in DS newborns revealed 13 epigenome-wide significant CpGs (Supplementary Data **6**)  Supplementary Data 6

Genes (19): ANAPC2, ANKRD63, ASB3, ATOSA, CCDC17, CHCT1, CMYA5, CPT1B, FLI1, KLF16, MNMIP1, NDE1, NEIL1, PAG1, PRDM8, RUNX1, STPG4, TMEM131, VSIG2
Column: 41467_2021_21064_MOESM12_ESM.xlsx-DMR_GWASCatalogPhenotypeOverlap-Unnamed_1
Caption: four DMRs overlapped promoter regions of genes involved in brain development (CPT1B, CMYA5, and PRDM**8**)  Supplementary Data 8

Genes (16): ANAPC2, ANKRD63, ASB3, CCDC17, CMYA5, CPT1B, FLI1, KLF16, MNMIP1, NDE1, NEIL1, PRDM8, RUNX1, STPG4, TMEM131, VSIG2
Column: 41467_2021_21064_MOESM12_ESM.xlsx-DMR_GWASCatalog_SNPinfo-Unnamed_1
Caption: four DMRs overlapped promoter regions of genes involved in brain development (CPT1B, CMYA5, and PRDM**8**)  Supplementary Data 8

Genes (11): ABCF3, AKR1A1, C2orf92, CALM2, CIMAP1B, INAFM2, KLF16, PRDM8, REXO1, SPA17, ZAP70
Column: 41467_2021_21064_MOESM12_ESM.xlsx-DMR_GWASCatalog_SNPinfo-Unnamed_17
Caption: four DMRs overlapped promoter regions of genes involved in brain development (CPT1B, CMYA5, and PRDM**8**)  Supplementary Data 8

Genes (21): ABCF3, ANAPC2, ARSA, CCDC17, ESAM, FLI1, KLF16, MNMIP1, NASP, NDOR1, NRGN, REXO1, RUNX1, SIN3A, SYCE3, TENT2, TMEM131, TYMP, VSIG2, VWA5B2, ZAP70
Column: 41467_2021_21064_MOESM12_ESM.xlsx-DMR_GWASCatalog_SNPinfo-Unnamed_19
Caption: four DMRs overlapped promoter regions of genes involved in brain development (CPT1B, CMYA5, and PRDM**8**)  Supplementary Data 8

Genes (864): A1BG, AACS, ABR, ACADVL, ACAP1, ACMSD, ACOT7, ACOX2, ACSF3, ACTN1, ACVR1, ACVR1B, ADAM30, ADAM8, ADAMTS1, ADAMTS8, ADARB1, ADGRG1, ADGRG6, ADRM1, AGAP2, AGBL1, AGO1, AGPAT3, AGXT, AHSP, AIRE, AJUBA, AK1, AK2, AKAP12, AKNA, AKT3, ALDH1A3, ALKAL2, ALOX12B, ALX4, ANAPC2, ANKK1, ANKMY1, ANKRD11, ANKRD16, ANKRD46, ANKRD63, APCDD1, APCDD1L, APP, AREL1, ARFGAP1, ARHGAP23, ARHGEF15, ARHGEF28, ARHGEF7, ARID5A, ARK2N, ARPP21, ASB13, ASB3, ATOSA, ATP1B1, ATP2C2, ATP4A, ATXN1, AUTS2, AZIN1, B4GALNT4, BACE1, BACE2, BACH1, BAIAP2L1, BANP, BBS9, BCR, BEST1, BFSP2, BGLAP, BMPR1B, BNIP3L, BPIFC, BRD1, BRWD1, BTBD2, BUB1, BUD13, C11orf21, C16orf95, C1QL3, C1QTNF3, C2, C20orf204, C21orf58, C4orf17, CA14, CABYR, CACNB4, CADM1, CALCOCO1, CAMKMT, CAMSAP1, CARD14, CARS2, CASP10, CATSPERQ, CAV1, CCDC102A, CCDC166, CCDC17, CCDC171, CCDC177, CCDC196, CCDC197, CCDC200, CCDC27, CCDC60, CCDC85C, CCER2, CCND2, CCR6, CD177, CD248, CD300E, CD82, CDC42BPB, CDC42SE1, CDC73, CDK10, CDK12, CDKN2D, CDS1, CDX1, CELF6, CELSR3, CERCAM, CFAP410, CFAP44, CFD, CHAF1B, CHCT1, CHFR, CHID1, CHRNA5, CHRNB4, CIITA, CILP, CLDN14, CLIC3, CLIC6, CLIP4, CLMN, CLN8, CLU, CLUL1, CLXN, CMYA5, CNOT6, CNTN3, COL18A1, COL6A2, COL7A1, COMT, CPLX2, CPNE5, CPO, CPT1B, CRHBP, CRNKL1, CRTAM, CRYZL1, CSF1, CSF2, CTAGE1, CTBP2, CTDP1, CTNNBIP1, CTNND1, CTRC, CTSC, CTTNBP2NL, CUEDC1, CUTA, CUX1, CUX2, CX3CR1, CYB5D1, CYB5R5, CYP11A1, CYYR1, DACT2, DAG1, DAPL1, DBF4B, DBNDD2, DDX1, DENND2B, DGKD, DIDO1, DIP2A, DIP2C, DLC1, DLL1, DLL4, DNAAF5, DNAH1, DNAJC14, DNAJC28, DNASE1, DNASE1L2, DNER, DNLZ, DNM2, DNMT3A, DNMT3L, DOCK9, DOK2, DPEP1, DPPA4, DSCAM, DTHD1, DTNA, DYRK1A, DYRK4, DZIP3, E2F6, EEF2, EEPD1, EFR3A, EIF4A2, EIF4G1, ELAVL4, ELL3, ELN, EMC8, EML1, ENPP7, ENTPD4, EPHA4, ERG, ERMAP, ERRFI1, ESRP2, ESRRG, ETFBKMT, ETS2, ETV6, EXOC3L2, EXPH5, F12, FAAP20, FAM124B, FAM168A, FAM219A, FAM222A, FAM229A, FAM234A, FAM241A, FBH1, FBXL15, FBXL16, FBXO32, FBXW11, FCGR2A, FCHO1, FCHSD2, FCRL3, FCRL6, FGFR2, FGGY, FIGN, FLI1, FLT1, FLT3, FLT4, FNBP1L, FOXH1, FOXK2, FOXN3, FRMD4A, FRMD4B, FTCD, FTO, FYB1, GABBR1, GABPA, GALNT15, GALNT16, GALNT2, GAS2L2, GATA2, GATB, GET1, GFOD1, GHRL, GIMAP7, GIPC2, GJA4, GJB2, GLI2, GLI4, GNA12, GNA13, GNAS, GNG13, GOLGA3, GPAA1, GPR15LG, GPR78, GRAMD1A, GRAMD2A, GRAP2, GRB7, GRIP1, GRM1, GSN, GSTO1, GTF2I, GTF2IRD1, GUCY2D, H1-7, HDAC4, HDAC7, HDAC9, HELT, HES1, HGS, HIVEP3, HJV, HK3, HLA-DMA, HLA-DMB, HLA-DPA1, HLA-DPB1, HLA-DRA, HLCS, HMGA2, HMGCL, HMHB1, HOMEZ, HOXA2, HOXA4, HOXB3, HOXC6, HPCAL1, HRH1, HSD11B1, HSPB8, HTRA4, IFFO1, IFITM1, IFNAR2, IFNGR2, IFT140, IGFBP5, IL10RB, IL16, IL17C, IL17RE, IL1A, IL1R2, IL27, IL3, IL6, INF2, INHBA, INHBC, INPP5A, INTS9, IRF2BP2, IRF8, IRX1, IRX2, ITGA6, ITIH1, JAM2, KALRN, KAT6B, KATNAL2, KATNIP, KCNAB3, KCNJ15, KCNJ5, KCNK7, KCNQ1, KCTD1, KCTD11, KDM5A, KIAA0232, KIF13B, KIF26A, KIF26B, KIFC3, KIT, KLF16, KLF4, KLHDC4, KLHDC7B, KLHL21, KLHL25, KLHL29, KMT2C, KRT36, KRTAP13-1, KRTAP8-1, LAMP1, LARGE2, LARP4B, LCAT, LEF1, LFNG, LHX1, LIMS1, LMF1, LNPEP, LONP1, LOXL1, LPAR1, LRCH1, LRP11, LRRC24, LRRC8A, LRRK1, LSM4, LSMEM1, LSS, LTBP3, LUC7L, LY6G5C, LYPD1, LYPLA2, LYRM4, MACROD1, MAD1L1, MAFB, MALT1, MAP1A, MAP3K9, MAPK4, MARCKS, MAST4, MBD6, MCF2L, MCMBP, MDGA1, MED13L, MEOX1, METAP1D, METRNL, METTL22, MEX3A, MFAP2, MFAP4, MFSD2B, MIB2, MIDN, MKI67, MLF2, MLNR, MMP14, MMP19, MNMIP1, MOB2, MPIG6B, MRM1, MRPL23, MRPL55, MRTFA, MSI2, MSRB3, MTARC1, MTHFD2L, MTSS1, MTURN, MUCL3, MX2, MXRA8, MYCBPAP, MYH10, MYOM1, MYORG, MYOT, NADK, NCAM1, NCF4, NCOR2, NCR2, NDE1, NDRG1, NECTIN1, NECTIN4, NEIL1, NFIC, NKPD1, NKX2-3, NOL10, NOL8, NOS3, NOTCH4, NOTUM, NOXO1, NPAS3, NPAS4, NPDC1, NPL, NRIP1, NRN1, NRP2, NRXN1, NRXN2, NSMCE1, NTMT2, NXPE3, OCA2, OLFML2A, OLIG1, OPCML, OPRL1, OR2B11, OR4E2, OSR1, OSR2, P2RX3, PABPN1, PADI4, PAG1, PALM2AKAP2, PBX1, PCBP3, PCCA, PCDH1, PCDHGA2, PCNT, PCSK6, PDE1A, PDE2A, PDE4D, PDE9A, PDLIM2, PEX16, PFKFB2, PFKFB3, PFN3, PGBD5, PHC1, PHC2, PHF21A, PIEZO1, PIGQ, PIP5K1C, PISD, PKD1, PKIB, PKM, PKNOX1, PLCG2, PLCH2, PLEKHA7, PLEKHO1, PODXL2, POFUT2, POP7, POR, PPARG, PPM1F, PPOX, PPP1R3E, PPP6R1, PRAP1, PRDM1, PRDM10, PRDM11, PRDM16, PRDM2, PRDM8, PRKAG2, PRKCH, PRKCZ, PRMT2, PROM1, PROX1, PRR5, PRRT1, PRSS16, PRSS36, PSMB8, PSMG1, PSMG3, PTCH1, PTGDR2, PTMA, PTP4A3, PTPN14, PTPRN2, PTPRS, PWWP3A, PXDN, PXMP4, PXN, PYM1, QKI, R3HDM4, RAB24, RAB26, RAB37, RAB3C, RAB4A, RABGAP1L, RADIL, RAI1, RANBP3L, RAP1GAP, RAP1GAP2, RARA, RASGRP4, RASSF9, RBM47, RCAN1, RCC1, RELT, RGS1, RGS12, RGS20, RHBDL1, RIIAD1, RIPK4, RIPPLY3, RNF11, RNF112, RNF214, RNF39, RNF4, RNH1, RP1L1, RPL13, RPL18A, RPL23A, RREB1, RSPH6A, RTP4, RUNX1, RYR1, SACK1H, SALL2, SAMSN1, SATB1, SCART1, SCN1B, SDC1, SEL1L, SEMA6A, SENP8, SEPTIN4, SEPTIN9, SESN3, SETD3, SGPP2, SH3PXD2A, SHE, SHH, SIK1, SIPA1L3, SKAP1, SKIDA1, SLC12A4, SLC12A6, SLC16A3, SLC19A1, SLC1A5, SLC24A4, SLC25A2, SLC29A1, SLC2A1, SLC35D2, SLC35G2, SLC37A1, SLC38A10, SLC38A12, SLC39A4, SLC43A2, SLC44A4, SLC5A2, SLC6A12, SLC75A1, SLC7A5, SLX4, SLX9, SMAD7, SMAGP, SMG6, SMIM5, SNAI2, SNAPC5, SND1, SNX8, SOD1, SOD3, SORBS1, SORCS1, SORL1, SOX21, SP110, SP6, SPATC1L, SPG7, SPHK2, SPIN1, SPON2, SPPL3, SRM, SSH1, SSH3, ST18, ST6GALNAC6, STK11IP, STOML2, STPG4, STX1B, STX2, STX6, SUGP2, SUMO3, SWSAP1, SYNGAP1, SYNGR2, SYNPO, SYTL3, TAF5L, TARM1, TBC1D1, TBCD, TBXAS1, TCEA2, TCF7, TEF, TEK, TENT5A, TENT5C, TESMIN, TET1, TET2, TET3, TEX14, TEX264, TFAP2E, TFEB, TFF1, TFF2, TFF3, TFR2, TGFB2, THBS3, THG1L, TIAM1, TIMM29, TLDC2, TLX1, TMBIM1, TMC8, TMEM121, TMEM131, TMEM184B, TMEM190, TMEM202, TMEM88, TMPRSS3, TNF, TNFRSF8, TNK1, TNK2, TNNT3, TNRC6B, TNXB, TOM1, TOM1L2, TOMM20, TP53I13, TPCN2, TPM2, TPM3, TRAPPC10, TREM2, TRERF1, TRIM10, TRIM14, TRIM26, TRIM40, TRIM44, TRIM58, TRIM7, TRIM72, TRMT2A, TSC2, TSC22D1, TSC22D2, TSPAN8, TSPEAR, TSPOAP1, TST, TTC24, TTC7A, TTYH2, TUBA1C, TUBGCP2, TXK, U2AF2, UBAP1L, UBASH3A, UBE2J2, UBE3A, UBE3C, UBTF, UFSP1, UNC45A, UPP1, URB1, URI1, USP43, UTP4, VGLL4, VMP1, VPS13C, VPS9D1, VRK1, VSIG2, VWA1, VWA7, WAPL, WARS1, WDR20, WDR4, WHR1, WNT11, WNT9A, WT1, WWTR1, XDH, XKR6, YBX2, ZAP70, ZBED8L, ZBTB16, ZBTB18, ZBTB22, ZBTB48, ZC3H12A, ZC3HC1, ZDHHC14, ZFAT, ZFHX3, ZFP36L2, ZMIZ1, ZNF106, ZNF135, ZNF217, ZNF219, ZNF254, ZNF366, ZNF385D, ZNF575, ZNF668, ZNF703, ZNF704, ZNF787, ZNF839, ZNRF3, ZZEF1
Column: 41467_2021_21064_MOESM11_ESM.xlsx-a_DMRs_overall-Unnamed_4
Caption: below zero correspond to hypomethylated CpGs in DS. The genomic inflation factor (λ) was 1.4**7**  Supplementary Data 7

Genes (529): A1BG, ABHD2, ABR, ACKR3, ACMSD, ACSF3, ACTN1, ACTR1B, ADAMTS1, ADGRA2, ADGRG1, ADRM1, AGAP2, AGBL1, AGPAT1, AGPAT3, AIRE, AJUBA, AK1, AKAP6, AKT3, ALKAL2, ALLC, ALOX12B, ALYREF, AMIGO3, ANAPC2, ANK3, ANKMY1, ANKRD63, ANO8, ANXA9, APOBEC3A, ARAP2, ARFGAP1, ARHGEF15, ARHGEF7, ARID5A, ARK2N, ASB3, ATOSA, ATXN1, AUTS2, B4GALNT4, BAIAP2L1, BAIAP2L2, BANP, BATF2, BBS9, BCAR1, BCR, BFSP2, BGLAP, BMPR1B, BRF1, BRINP2, BTBD2, C11orf21, C15orf40, C21orf58, C6orf132, CA14, CAMKMT, CASP10, CATSPERQ, CAVIN2, CBFA2T3, CCDC17, CCDC171, CCDC177, CCDC197, CCDC57, CCDC60, CCDC85C, CCR6, CD177, CD248, CD81, CDK20, CELF3, CELSR3, CFAP410, CFDP1, CHAMP1, CHCT1, CHFR, CHID1, CHRNA5, CIITA, CILP, CLDN14, CLN8, CLUL1, CLXN, CMYA5, COASY, COL18A1, COL6A2, COPZ1, CPNE5, CPO, CPT1B, CRHBP, CRIP3, CRTAM, CRYZL1, CSF1, CTBP2, CTNNBIP1, CTNND1, CTPS1, CTTN, CTTNBP2NL, CUX1, CUX2, CYB5D1, CYP51A1, CYYR1, DCTN2, DDX1, DENND2B, DGKD, DIP2A, DIP2C, DLGAP2, DLK1, DNAH1, DNAJC28, DNAL1, DNASE1, DNLZ, DNM2, DOCK9, DOK2, DPEP1, DSCAM, DTHD1, DTNA, DUS3L, DYRK1A, E2F6, EBNA1BP2, EFNB2, EFR3A, EIF3B, EIF4E, EML1, ENPP7, EPHA4, EPOR, EPS15, ERBB2, ERG, ERMAP, ESRRG, ETS1, EXOC3L2, EXPH5, F12, FAAP20, FADS2, FAM110A, FAM171A2, FAM53A, FBRSL1, FBXL16, FGGY, FKBP4, FLI1, FLT3, FLT4, FNBP1L, FOXB1, FOXH1, FOXP1, FRMD4B, FURIN, GABBR1, GALNT15, GALNT16, GARIN4, GAS2L2, GATA2, GATB, GET1, GET4, GFRA4, GHRL, GJA4, GLIPR1L2, GNA13, GNG4, GPAA1, GRAMD2A, GRID2IP, GRK5, GRM1, GRTP1, GSTO1, H1-7, HCN3, HDAC7, HGS, HLA-DMB, HLA-DPA1, HLA-DPB1, HSD11B1, HTRA4, HVCN1, ICAM5, IL17C, IL17RE, IL1A, IL25, IL3, IL6, INF2, INPP5A, INTS15, INTS9, IRAG1, IRF8, IRX1, ITGA6, KCNAB3, KCNE2, KCNJ15, KCNJ2, KCNMA1, KCTD1, KCTD11, KDM2B, KDM5A, KIAA0232, KIF13B, KIF26A, KIFC3, KIT, KLB, KLF16, KLF6, KLHDC4, KLHDC7B, KLHL29, LAMC1, LAMP1, LARGE2, LARP4B, LCAT, LGALS3BP, LNPEP, LOXL1, LPAR1, LRP1, LRP11, LRRC24, LRRC26, LRRC8D, LRRK1, LSM4, LSP1, LSS, LY6G5C, LYPLA2, LYRM2, MAD1L1, MAMSTR, MAN1C1, MARCHF10, MARCKS, MCF2L, MCMBP, MED27, MEIS1, MEOX1, METAP1D, METRNL, METTL22, MEX3A, MIB2, MIDN, MKNK2, MLF2, MNMIP1, MOB2, MPIG6B, MRPL23, MSI2, MTLN, MTSS1, MXRA8, MYCBPAP, MYLK4, MYO18A, MYO19, MYO1A, MYOM1, MYORG, NADK, NAV1, NCAM1, NCOR2, NCR2, NDE1, NEIL1, NENF, NOL10, NOSTRIN, NOTUM, NOXO1, NRN1, NT5DC2, NTMT2, NXN, OCA2, OLFML2A, OPCML, PABPC4L, PADI4, PAG1, PALM2AKAP2, PBX1, PCBP3, PCDH1, PCDH7, PCSK6, PDE9A, PFN3, PGAM5, PGBD5, PHF21A, PIAS4, PIEZO1, PIP5K1C, PLCG2, PLVAP, POFUT2, POP7, PPM1F, PPP6R1, PRAP1, PRDM1, PRDM10, PRDM11, PRDM16, PRDM8, PRKCH, PROX1, PRPF8, PRRT1, PSD4, PSMB8, PSMG1, PSMG3, PSTPIP2, PTCD2, PTPN14, PTPRN2, PTPRS, PXDN, R3HDM4, RAB2A, RAB3C, RABGAP1L, RAI1, RAP1GAP, RAP1GAP2, RASA3, RASGEF1C, RASGRF2, RASIP1, RBCK1, RBM24, RBM47, RCAN1, RELT, RGMA, RGS12, RGS3, RIIAD1, RIPK3, RIPK4, RIPPLY3, RNF112, RNF225, RPL13, RPL18A, RPL23A, RREB1, RSPH6A, RUNX1, SCG5, SELENBP1, SEMA6A, SETD3, SETD4, SGPP2, SH3PXD2A, SIK1, SIM2, SIPA1L3, SIX5, SKAP1, SLC12A6, SLC16A3, SLC19A1, SLC24A4, SLC25A10, SLC26A1, SLC35G2, SLC37A1, SLC39A11, SLC39A4, SLC43A2, SLC44A4, SLC4A11, SLC5A2, SLX9, SMG6, SNRNP200, SNX21, SNX8, SORBS1, SOX21, SP110, SP6, SPDYC, SPHK2, SPON2, SPRED3, SPRING1, ST6GALNAC6, STAB1, STK32C, STOML2, STPG4, STRA6, STUB1, SUGP2, SUMO3, SVEP1, SWSAP1, SYTL3, TANC2, TBCD, TCEA2, TCF7, TEF, TEK, TESMIN, TEX264, TFAP2E, TFF1, TFF2, TFR2, TGFB2, THBS3, TIAM1, TIFAB, TLX1, TMEM121, TMEM131, TMEM184B, TMEM200A, TMEM88, TNK2, TNNT3, TNRC6B, TNXB, TOM1L2, TPCN1, TPCN2, TPM2, TPM3, TRABD2B, TRAPPC9, TRERF1, TRIM26, TRIM40, TRIM58, TSC22D1, TSPEAR, TST, TTC24, TTLL12, TTYH2, TUBB1, TXK, U2AF2, UBAP1L, UBE2J2, UBTF, UNC45A, URI1, VAMP5, VGLL4, VSIG2, WARS1, WBP1L, WDR20, WDR4, WFIKKN2, WNT11, XBP1, YBX2, ZAP70, ZAR1, ZBTB16, ZC3H12D, ZC3HC1, ZDHHC14, ZEB2, ZFHX3, ZFPM1, ZFR2, ZMIZ1, ZNF217, ZNF254, ZNF366, ZNF385D, ZNF613, ZNF668, ZNF703, ZNF706, ZNF768, ZNF839, ZNF880, ZNRF3, ZSCAN23
Column: 41467_2021_21064_MOESM11_ESM.xlsx-b_DMRs_Latinos-Unnamed_4
Caption: below zero correspond to hypomethylated CpGs in DS. The genomic inflation factor (λ) was 1.4**7**  Supplementary Data 7

Genes (512): AACS, ABCG1, ABHD5, ACKR3, ACMSD, ACOT11, ACOT7, ACOX2, ACOXL, ACTN4, ADAM30, ADGRG1, ADPRHL1, AFAP1, AGAP2, AHNAK, AIRE, AK1, AK8, AKAP13, ALDH1A3, ALKAL2, ALPG, AMIGO3, AMOTL1, ANGPT2, ANKK1, ANKRA2, ANKRD11, ANKRD31, ANKRD63, AOC2, APC2, ARHGAP28, ARHGEF4, ARID5A, ARNT2, ASB3, ASIP, ATOSA, AUTS2, B9D1, BACH1, BANP, BCO1, BGLAP, BLCAP, BNIP3L, BRF1, BTBD2, BUB1, C1QL3, C1orf35, C2CD2, C5orf24, CACNA1C, CACNG8, CAPN9, CASP10, CATSPERQ, CATSPERT, CCDC166, CCDC171, CCDC177, CCDC200, CCDC60, CCK, CCSER2, CD180, CD248, CD59, CD7, CDC42EP1, CDC7, CDH26, CDK20, CDK6, CDX1, CELF6, CELSR3, CEP152, CERS6, CFAP410, CFAP46, CFD, CHCHD6, CHCT1, CHD6, CHFR, CHID1, CHRNA5, CHRNE, CLIC3, CLUH, CMYA5, CNTN3, COL23A1, COL4A2, COL6A2, CORIN, CPLX2, CPT1B, CPZ, CREB3L1, CSF2, CSRP1, CTRC, CTSA, CTSC, DAD1, DDIT4, DFFA, DGKA, DIDO1, DIO3, DIP2C, DLG4, DNAAF5, DNAH1, DOCK9, DOK2, DONSON, DOT1L, DPEP1, DTNA, DUSP22, EDARADD, EHF, EIF4G3, EIPR1, EMILIN1, ENPP3, ENPP7, ENTPD4, EPHA3, EPS15, ERBB3, ESRP2, EXOC3L2, EXPH5, EXT1, F12, FAM114A1, FANCC, FAT3, FBXL15, FBXL5, FHAD1, FIGN, FIGNL2, FKBP4, FLI1, FLT3, FLT4, FMN1, FNDC3B, FOXK1, FOXL1, FRMD3, FURIN, GAB2, GABBR1, GABRD, GALNT15, GALNT16, GALNT2, GARIN1A, GATA2, GATA3, GATB, GFOD1, GGA2, GHRL, GNAL, GNAS, GNG13, GNPDA1, GOT2, GP1BA, GP6, GPAA1, GPATCH2L, GPR19, GPR78, GPX6, GRAP2, GRTP1, GSE1, GSN, GTF2F2, GUCY2D, HCLS1, HCN4, HDAC9, HDDC2, HES1, HLA-DPA1, HMBOX1, HOXA4, HOXA7, HSD11B1, HSPB2, HTRA4, ID3, IFT140, IGF1R, IKBKE, IL17RE, IL1A, IL3, IMPG2, INSYN2B, IPCEF1, IQGAP2, IRF8, IRX4, ITGA2, ITGA3, ITGB2, ITPR1, KALRN, KATNIP, KAZALD1, KCNA4, KCNAB3, KCNH2, KCP, KDM2B, KHDRBS3, KIF17, KIF26B, KIF5C, KLC1, KLF16, KMT2A, KMT2C, LAMB2, LARGE2, LARP4B, LDLRAD2, LEFTY1, LFNG, LGALS1, LGALS3BP, LGR6, LGSN, LHFPL2, LHFPL7, LMF1, LMO7, LOXL1, LPIN2, LRP10, LRP11, LRRC14, LRRC74A, LSM4, LTK, LY6G5C, LZTFL1, MAFG, MAL, MAP1A, MAP3K6, MAP3K7CL, MAP6, MARCKS, MARVELD1, MAST4, MCF2L, MECOM, MED13L, MED18, MED27, MEOX1, MICAL2, MICAL3, MICALL1, MIEF2, MLNR, MNMIP1, MPIG6B, MRPS18A, MSANTD2, MYH9, MYO1E, MYORG, NADK, NAV2, NBPF8, NCAM1, NCOR2, NDE1, NDRG1, NEGR1, NEIL1, NEK3, NKX2-3, NOL10, NOSIP, NOTCH1, NOXO1, NPAS3, NPAS4, NR4A1, NR4A2, NRP2, NRTN, NTMT2, NTNG1, NYNRIN, OCLN, OPRL1, OR4E2, OSBPL6, OSR2, OTUD4, P3H4, P4HB, PABPN1, PAOX, PBX1, PCBP1, PEX14, PEX16, PFKFB3, PFN3, PGAM2, PGBD5, PHB1, PHLPP1, PIGP, PIK3C2B, PISD, PIWIL4, PLEKHG6, PODXL2, PPM1F, PPP1R37, PRDM11, PRDM15, PRDM16, PRDM8, PRF1, PRKAG2, PRKCE, PRKCZ, PRMT8, PRR29, PRSS16, PRSS36, PRX, PSMB8, PTCH1, PTF1A, PTGFRN, PTGR3, PTPN18, PTPRF, PTPRG, PTS, PTTG1IP, PXDN, PXN, RAB37, RAB8A, RABGAP1L, RALB, RAPGEF1, RASA3, RASGEF1A, RASGEF1C, RCAN3, RFTN1, RGMA, RGS12, RIN2, RIPK3, RNF112, RNF214, RNF220, RPTOR, RTP4, RUFY4, RUNX1, S100A5, SASH1, SCG5, SCN4B, SEC14L2, SEMA6A, SEPTIN9, SETD1B, SFT2D1, SH3PXD2A, SH3RF3, SH3TC2, SHANK2, SHC4, SHH, SHISA9, SIM2, SLC12A8, SLC46A3, SLC52A3, SLC5A2, SLC5A4, SLC66A1, SLC6A17, SLC9D1, SLX9, SMAD3, SMAGP, SMG6, SMG9, SNED1, SNX10, SNX8, SNX9, SOD3, SORBS2, SP110, SP6, SPPL2B, SPRY4, SSH1, SSR2, STAB1, STPG4, SUFU, SYCP2, TACSTD2, TBATA, TBCD, TCEA2, TCF7, TEAD1, TEAD3, TENT5B, TESMIN, TET1, TET3, TEX14, THBS3, TIAM2, TINAGL1, TLX1, TM4SF5, TMEM121, TMEM131, TMEM200A, TMEM204, TMEM272, TMEM63A, TMPRSS3, TNF, TNXB, TOLLIP, TOM1, TOM1L2, TOP2A, TPCN2, TPM3, TRAF5, TRAPPC9, TRIB2, TRIM44, TRIM72, TRPC3, TSC22D2, TSPYL1, TUBGCP5, UBAP1L, UBE2F, UBE2J2, UBE2Q2, UBE2T, UBE2V1, UGP2, UNC45A, UPB1, UPP1, USP29, USP43, UTF1, VANGL1, VAV2, VPS13B, VPS13C, VSIG2, WDR20, WFDC1, WHR1, WWTR1, XRCC3, YPEL2, ZBED8L, ZBTB22, ZBTB38, ZBTB42, ZDHHC14, ZFHX3, ZFP36L2, ZFP57, ZNF577, ZNF578, ZNF608, ZNF668, ZNF706, ZNF787, ZNF804B, ZNRF3
Column: 41467_2021_21064_MOESM11_ESM.xlsx-c_DMRs_Non-LatinoWhites-Unnamed_4
Caption: below zero correspond to hypomethylated CpGs in DS. The genomic inflation factor (λ) was 1.4**7**  Supplementary Data 7

Paper: PMC7865055 (part 1 of 2)
